Paper: PMC4054018
Gene lists read by software from the paper's tables and supplementary files (Rummagene). Names were converted to human gene symbols, whatever the organism studied; row order is not kept.

Column: gb-2013-14-9-r106.nxml--Gene
Caption: which CRFs may be involved in cancer emergence and development in primary tumors from **1**  Described oncogenic alterations in chromatin regulatory factors that are candidate drivers in at least one tissueARID1ADown-regulated in aggressive breast cancer [34],KMT2CDeleted in leukemia [39].DNMT3AOver-expressed in ovarian aggressive tumors [41].KDM6AOver-expressed in breast tumors with poor prognosis [45].Deleted in lung cancer [46].PBRM1NSD1Gained in lung adenocarcinoma of never-smokers [48].TET2SETD2Down-regulated in breast tumors [50].SMARCA4Over-expressed in glioma [51] and in melanoma progression [52].Gained in lung [42].KMT2DOver-expressed in breast and colon tumors [54].CHD4Down-regulated in gastric and colorectal cancers [55].NCOR1Down-regulated in aggressive breast tumors [57].EP300Up-regulated in esophageal squamous cell carcinoma [59] and advanced HCC [60].Loss of heterozygosity in glioblastoma [61].KDM5CARID2Deleted in NSCLC [63].ATF7IPASXL1MLLBAZ2ACHD3ATRXARID1BMBD1BAP1Over-expressed in NSCLC with good prognosis [70].INO80CHD2Down-regulated in relapsed colon cancer [72].ARID4ADOT1LASH1LGained in hepatocellular carcinoma [73].BPTFRTF1PHC3SMARCA2Down-regulated in lung adenocarcinoma [78] and gastric cancer [79].Amplified in AML [80].SETDB1
Genes (34): ARID1A, ARID1B, INO80, EP300, CHD2, ASXL1, KMT2A, BAZ2A, DNMT3A, PBRM1, ARID4A, KDM6A, BAP1, ATF7IP, TET2, SMARCA4, KDM5C, KMT2D, SETD2, PHC3, KMT2C, CHD3, SMARCA2, BPTF, DOT1L, ASH1L, CHD4, RTF1, NSD1, MBD1, ATRX, ARID2, SETDB1, NCOR1
